Source: Rummagene, which extracts columns of genes from supplementary tables. Genes are given as human symbols even where the study used another organism, and not in the table's order.

Genes (78): BLK GPR68 TRMT61B TROAP ZNF420 DNER PCDHB5 MIS12 SMC6 NTN5 KRT5 KIF13A SUCLA2 ADRA1B SNTG2 FGD3 FHL5 EIF5A2 HADHA BTBD16 CTSC ABCB6 NEK3 GNB5 ACOXL FGFBP3 GRIP2 PSCA P2RX2 TSHR AADACL2 TFDP2 RCBTB2 RPL24 HNF4G PGBDF IFT27 WDR44 UBXN4 STRADA RAP2A E2F8 TTN ANAPC7 RHOB RERGL CKMT2 RAB40B MTMR6 MAP3K2 RPL11 EXOSC1 SGIP1 PRPF38B C20orf96 RYR2 RNF121 RHOV MSN SCMH1 ZFP64 SHROOM3 SHROOM2 SYNC DLGAP4 CYP21A2 GREB1L EIF3E BIRC2 DCBLD1 ZG16 BDKRB1 BAHD1 PREX2 TRNT1 SLC39A14 ADH7 TMED10
Column: oncsis201520x8.pdf-86-METAP1
Caption: Click here for additional data file

Genes (72): G6PC3 DRC10 ZNF517 RAP2B TMEM181 SPMIP3 SLC22A2 TBC1D9 MTRFR TNNT3 KCTD11 DNAH1 TMC8 PNPLA6 PAX5 HBB PTCH1 TM4SF18 FAM216B VDR KITLG NOP14 CNDP2 FH LDHAL6A ZC4H2 ADRA1D INKA1 GGPS1 MAGED1 TOMM22 CEP55 PPP1R3C RWDD4 CCNB1 ERMN WNK1 OLA1 ADAM21 RGS2 RPL30 UBE2U SREBF2 TTL NANOS1 GATA5 WDR75 MED29 RAD51C P4HB TMEM220 RAB15 THAP12 TMEM100 TAGLN2 ZBTB22 TIGD7 DNAJA2 PPP4R4 TKTL1 IFI27 MMP17 TCEAL7 NUDT10 EXOC1 LAMP1 MRPS23 INSR MFAP1 ERH CENPL SCARB1
Column: oncsis201520x8.pdf-87-CCDC18
Caption: Click here for additional data file

Genes (77): SFTPD ITM2A AASS CNTD1 CDR2 RGS17 SHC4 PYHIN1 SLCO1B3 PDE1C DYNLRB1 SDF4 GPLD1 ASIC4 SLC22A23 RCCD1 RANBP1 SIRT7 PNLIP MICALL1 ARL6IP1 CDH1 CYP11B2 CDX2 PMVK LMO2 HRH3 NEUROD2 ADRB3 LENEP RDM1 NEU2 CDK1 MAMDC4 MB FGF8 NCAPH CYP4F3 SPTBN5 CLIP4 NWD2 TRMT5 OR2A4 IARS1 DOHH AP3M2 DHRS1 BOC IDS WDR88 PRAF2 URB1 PGPEP1 ITGA2B PDZD7 LYPD6 HCN4 ATP1A4 CRHBP PDZD2 ADGRG5 CBLN2 TPGS2 TTC9C IL17RB DENND5B ZSCAN5A CNTNAP5 RSKR C1orf35 KCNJ1 NGLY1 TMEM54 SLC38A12 NATD1 JCAD ZC2HC1B
Column: oncsis201520x8.pdf-88-PCM1
Caption: Click here for additional data file

Genes (74): RASGEF1A TUT1 KCNT2 CPXM2 FUT5 PARD3B LGALS12 RNF141 SLAMF1 GYS1 TMIGD2 PDCL SRSF5 IL15 CASQ2 NLGN4Y ZDHHC22 SEC14L3 AP4S1 ZNF544 GPRASP1 CRTAM SCAP CITED4 PARP4 HAPLN4 OR2L13 FUCA2 PPP2R3C DTNBP1 ELP1 RBM33 ZBTB32 SUV39H1 IBTK NKX6-2 GZMB KLHL17 QSOX2 GOLGA3 BRINP3 FGF21 GOLGA1 ZNF785 OR1F1 ZBTB25 TRMT10B IFITM2 ALG13 HTR2B ZNF90 CARD10 ZNF319 ALDOC RAD1 MCHR2 RFX1 TTPA SECTM1 BACH2 MMP25 PCDHB1 SLC52A1 FOCAD FBXO42 GNB1 SACK1C ABL1 FGF23 AFF4 NT5C SGCZ RAD51 CROT
Column: oncsis201520x8.pdf-89-TBX15
Caption: Click here for additional data file

Genes (72): VWA3B XG TTLL12 SLC12A7 DYNC1LI2 APC2 ANKIB1 IFIT3 HDHD5 ARHGAP36 KCNK15 DMBX1 MAGEE2 CDH7 DCK ADH4 IP6K1 PRSS12 ESS2 POR PSIP1 POMT1 PRPSAP2 IPMK MFSD12 CNN3 IL12RB2 EPHA8 EPB41L1 SRSF6 PANK4 MAGEB3 MRPL45 EVI5L ZNF623 QPCTL SLC2A11 SLC39A5 PPP4R3B PLXND1 CHTOP RBBP8 EEFSEC SPRR1B P2RX3 TUBGCP5 GLUD1 MAP2K1 CCRL2 CACNG1 SH3BP5L DIABLO TNKS EEF1A2 ADAM18 ZNF775 LINS1 EXOSC9 NFKBIA MYO16 WFS1 IDUA RCC1 L3MBTL2 ARF6 PALS1 TUSC3 NCOA3 OR1G1 POU1F1 MRRF POLQ
Column: oncsis201520x8.pdf-90-SLC6A20
Caption: Click here for additional data file

Genes (76): ZFAND3 ATG14 CDCA7 CD37 CTCFL BARX2 IPO11 METTL14 FFAR3 CABP1 ADAMTS8 MFSD1 C3orf18 OR2B2 LACC1 RPS28 APLNR DBF4B COMMD3 BCAR3 NLRX1 PACC1 FBRSL1 TMEM132B DDX3X TAS2R8 IFNA2 GREM1 C1orf52 PLEK STAT4 CLEC2D CLK4 RAB33B GTF2B SLC25A24 PIMREG ZNF343 SLC18A1 TIGD2 SEMA3F PANX2 TBL1X MYL1 POU5F1B CTC1 NKX6-3 SPTBN2 FZD2 CTTN OLFM3 ZNF2 RNASEH1 PARPBP GPR107 ITGB6 OSMR IRF2BPL KCNG3 TMEM207 REXO1 GOLPH3L SOX18 BCL2L12 LIG4 PURG CHRNB4 ENTPD1 ZFP82 AZU1 COLEC12 DNAAF1 FERMT3 ENHO MAFG HOXD12
Column: oncsis201520x8.pdf-91-NYAP2
Caption: Click here for additional data file

Genes (78): ANKRD45 GRIK3 MX1 ZNF561 ADGB CRMP1 TIMP4 DPEP1 VMA22 CAP2 ACAP2 TSSK2 IGF2BP3 DBF4 MINDY1 ZNF354A FAT4 ACOX3 METRNL PDIA4 CENPQ SGTA DHRS9 PAN2 OR5L2 PPP4C CABP4 FRAS1 ADAMTS14 SLC8A2 TSLIG2 TYSND1 ZKSCAN4 HABP4 SLC60A2 TSC2 NEK6 KRTAP9-8 OR12D3 BRIX1 GPX4 PERP XAF1 SMO POPDC1 SLC1A6 ACHE CLASRP AGER RSPH3 BRD2 TMEM50B ALX4 CENPA IFI35 NKD2 RNF183 PAPSS1 IFNB1 ARMC8 CYP20A1 ADCY4 CDK4 CIMIP4 PDPR TF ZNF493 ARHGAP45 PPP2R2B NPB ERP44 GPR160 KIAA1614 EYA4 LRATD2 LRRC28 FOXI1 ARRDC4
Column: oncsis201520x8.pdf-92-TM2D3
Caption: Click here for additional data file

Genes (77): SPOUT1 FBXO7 MPPED2 RPUSD2 LAS1L HCN2 GP9 SRRD ANKMY1 LIMCH1 ZNF76 SETMAR ZNF222 SYF2 NAA60 ANOS1 PCDH11X MYSM1 SLC25A43 UPB1 NDUFS3 CCND3 RRP8 VDAC2 FAM13A ZNF486 CPNE3 FAM110A IGLON5 NEFH HERC5 ARHGAP28 KCNH3 SUPT3H ERI3 ZNF585B RTF1 PSD2 UBE2W PRIM2 TANK SPTA1 FEZ1 GALNT8 METTL13 BET1L KRT83 IFT57 CDH5 NEUROG2 CRNKL1 SUMO2 PPP1R37 ABCC5 MTURN EPHB3 GBA2 CSMD1 C12orf43 TMEM59L HAP1 MTO1 SCML1 NARF TBC1D1 ALDH1A3 FBXO17 RGS11 IGDCC3 LRIG1 RGR PPP2R1A TRIM26 ABCG8 CDC42EP1 VN1R4 LCMT2
Column: oncsis201520x8.pdf-93-DUSP18
Caption: Click here for additional data file

Genes (76): OR5P2 HTT CTSV CD8A DMRTA2 UCMA PRR19 ZNF511 DRAM1 MAST3 PRKACA TEDC1 MRPL50 TBKBP1 PRKG2 ADAMTS7 ERO1B GSTT4 CRYGB CR1L ZNF212 ANKRD18B ARHGEF40 PIRT BCAP29 KCNK4 SLC25A11 NAA11 MYL11 CCR8 CHCT1 KMT5A TTC14 PLA2G6 GDPD3 RPS25 DMAP1 RPS4Y1 SLC35E3 PCDHB11 ANKRD30A RFXAP ZNF223 RAD54L2 CFL1 APCDD1L MRPS21 CPA6 REG1B BCL7A SDR9C7 TGFBR2 OR2J3 OR51E1 ELFN2 PKD2 FXYD6 PRSS1 SLC67A1 EIF3H NR2E3 SPMIP5 DOK3 CDY1 FAM163A OR10J1 SAE1 BAD HES6 COMMD1 AIMP2 SUCLG2 SYT1 CSF3 CORO1A TBC1D32
Column: oncsis201520x8.pdf-94-TRIP4
Caption: Click here for additional data file

Genes (75): CDHR3 MSL3 ALG1 OPHN1 IGSF8 SYT2 LRRC3 MON2 PRXL2B ABCF1 DCLRE1A KLF8 DNAAF8 KBTBD11 ABHD8 ZNF649 RXFP2 TEX44 PPIL3 MUC16 RLIM ADSL ZNF227 TRIM59 CIDEA CFAP206 SLC25A1 RGS13 TMEM125 PAM FKTN TSNARE1 DUSP11 PKD1L1 ABCB11 GRM8 TSPO EEIG2 ZNRF1 MAP3K8 ZBTB39 HLA-DRB4 CUBN AIDA BAG6 TXNRD2 RPS29 DNAAF9 MRAP2 C8orf58 UBE2NL SNRPG SMC1B RNF135 AQP2 C12orf56 SLCO5A1 YTHDC2 CBR4 PTGES TMEM74 IGFBP4 EFNB2 RPN2 SSR4 HYAL1 PPP6C DFFB ETS1 RBM45 WASF1 COL11A2 ABCC8 GINS4 HDX
Column: oncsis201520x8.pdf-95-EXTL2
Caption: Click here for additional data file

Genes (71): MESP1 DNPEP NDST1 FNDC7 WDR93 PTPRH MYO15B MYCL NUP43 SPRR2B SBSN RPL35 TMEM41B PPP1R21 VPS35L NUP210L PDSS1 C3orf49 RGL2 ROBO3 RNF32 TBC1D8B EIF3B ARL13B ING5 DHDH IAH1 MYOC PEG3 NDUFA12 SEZ6L2 CCDC81 NDUFA3 MRPS5 AMPD1 NKX2-1 BCHE RAB40C NRG2 CLEC11A CCDC134 CTSE SPOCK3 KRT20 C8orf34 IGFBP2 LANCL1 NR6A1 LZIC MPHOSPH8 CHIC1 PABIR3 AP5B1 KHDC3L IGFN1 BNC1 PHF8 PRR23E KCTD16 TSPYL1 MZT2B NICN1 EPB41L5 TUBGCP4 FAM149B1 NFKBIE SHCBP1L FBLIM1 CCDC83 SPSB4 AGPAT1
Column: oncsis201520x8.pdf-96-XRN2
Caption: Click here for additional data file

Genes (75): NSUN4 KIF20A SLC2A12 MRPL49 TNFRSF1A DDX60 DLEC1 ATRX CNPY3 EVI2A PRDM2 KLRC3 FCGRT ZNF565 UCP3 PTOV1 PLCE1 TMEM179B SURF6 GAS6 C6orf47 INF2 MIS18A CDH3 ZNF345 IRF2BP2 C20orf141 ZBED2 FADS2 PDP2 MYBPC1 GPNMB SYT13 KCTD18 PRKG1 ITIH6 ZC3H18 ACP2 FAM216A TRPM6 WARS1 ADO OR11A1 RBX1 C2CD4B TSLIG3B MRM3 POGK GALE ZNF630 HOXD3 GTSF1 CTAG2 JAK1 PLOD2 PIK3CA CLDN16 SNAP29 SAMD13 SMOX SLC5A11 HP IGFL1 NEDD1 APOL6 DENND2D CLPP MAGT1 TMEM92 LBH CLNK TOMM70 IL1RAPL2 RAD51AP1 SAXO4
Column: oncsis201520x8.pdf-97-FGD1
Caption: Click here for additional data file

Genes (73): MMP9 NPRL2 RRS1 PAK1 PSMC3 CRYBG2 OR14J1 ZNF573 UBA52 ZNF843 UGT2B28 SLC35E1 SIRT6 GRIN2B RSPH6A TNNC1 SLC29A4 CXCR5 AMN SPRR3 ITGB1BP1 TNFRSF10A NEURL4 SSTR1 FAF2 GGA3 EID1 CACNA1B ARHGAP25 CDC50A RNF213 CBLB CACNA1F LHFPL5 PDK3 ZFP28 IL22 JUND ZNF667 CHRND KCNF1 ZFY RTL5 PDE4A SPCS1 TRIML2 ZSCAN29 ZMAT5 DTX3L CPN1 NT5DC1 PTPRO OR10H1 OTOR ZFP30 SGF29 DZIP3 H1-1 PDK1 CNPY4 RHEBL1 KCNG1 HOXA1 ADAT2 PRPF39 SPAST RNASEL CELF5 LDLR EZHIP CASP12 ERBB2 GOLGA6A
Column: oncsis201520x8.pdf-98-STARD6
Caption: Click here for additional data file

Genes (78): PRDM11 ENPP3 L1CAM TUBGCP6 ATP2A2 FBXO24 ZIK1 TRMT2A PPP1R15B LHFPL2 ALOXE3 ZNF490 BCAT2 DDB2 COL21A1 EME1 GALNT2 KBTBD4 CADM2 EN1 TAF5 ZBTB33 CIMAP1D SRMS PPIG ZNF510 PPP1R18 CWC25 RETREG2 TBC1D2B PHKA2 DMTF1 MAN2C1 DHX16 ADORA2B BST1 FCGBP TCEAL1 VIPR1 CA1 TCP11 THTPA CYTH4 HMGB3 CCDC116 EHF NPR1 OR10C1 SLA2 MRPS18B DCAF1 SHKBP1 CES4A SLC25A22 ACTG2 BANP IGSF6 MYBPC2 ZNF214 EYA3 SLC30A5 SRSF8 CFAP251 ETS2 NIPSNAP1 SUPV3L1 AHI1 BECN1 CHRNA9 SPATS2L VPS11 ADIG TMTC3 TBX10 ADAMTS16 NKIRAS1 ST18 STAB1
Column: oncsis201520x8.pdf-99-FYN
Caption: Click here for additional data file

Genes (76): TNMD BBS9 C6orf163 CTNNA3 HPN LRRTM2 SSB RAMP3 IFT54 SLC15A3 PARL SNRNP48 MRPL41 SUDS3 PRP4K CCT8 FBXW11 BANF2 HSPG2 CDH12 POU2F3 PEMT SEC22A ZNF850 TULP3 TSPAN18 MED26 MPV17L PFKL PDPN WFDC11 KRT74 MYL2 KLF17 PEX13 HLTF RLBP1 PPP1CA RBP3 NKRF PALB2 NDRG2 C5orf24 ADCY10 MUC1 CADPS2 TSSK4 CAMSAP1 ARID3B NOA1 UBE2E2 ELOVL3 GAK UBE4A MDGA1 NCR2 CYP39A1 RADIL TMCO5A FIGNL1 HBE1 SERTAD1 FAM161A ITK SLC13A1 MSTO1 ZNF696 RSPO3 ZDHHC2 DEPP1 ITGA4 GPR25 FOXP3 JAKMIP3 NFATC2IP MYL3
Column: oncsis201520x8.pdf-100-PRB1
Caption: Click here for additional data file

Genes (75): ZNF672 TEP1 SLC49A4 HIGD1A UPK3A DBNL DNMT3L SSH2 KRR1 MARVELD2 NXNL1 DLAT GSTM1 TP53BP1 MANBA GET3 IQGAP3 OR1J4 GTF3C3 NXPH4 MIMS1 EMP2 TMEM94 DIMT1 AKT1S1 TNFAIP2 CBLC TXNDC9 WDFY1 HFM1 MTRF1 CALML6 MYCT1 B3GNT6 MCEMP1 ASB5 GRIP1 LCLAT1 PANK1 RPS6 RPS6KA1 ZNF200 SLC29A3 AASDH NRCAM DEGS2 FASTKD2 DDX23 CXCL11 MTFP1 AQP1 CST9L AKAP1 KCNIP1 SIGLEC1 ELOA2 MECOM RAB6B TMX3 PSG6 GBA3 BBOX1 PGBD4 WWP1 SLC9D1 TDG SLX4 GPR158 TFIP11 WDR5B DPP9 ARMC9 DNTT UQCC3 MYF6
Column: oncsis201520x8.pdf-101-AAED1
Caption: Click here for additional data file

Genes (75): UBE2K TIAM1 LRRC18 FAM209A MRGPRX1 CPOX ZNF678 CD52 ABRACL PRDM14 SIRT2 KRT78 IFNE BPIFB4 BRME1 DNAAF2 HORMAD2 POPDC3 TNNT2 TUBE1 MAD1L1 DRD3 VPS54 SPRN CHI3L1 MYH13 DISP2 KLHL10 RPLP0 OPTC FANCI ARHGAP33 TTR CKS2 RAB5C TUBG2 MRPL30 HTR2C INTS6L ZNF589 BANK1 ZNF57 IL24 SLC28A1 TOR1AIP2 PIP4K2A FAM181B PRKACB HMGN2 DNAH2 EXOC6 TRIM63 SLC6A6 KLK9 CECR2 CCDC92 DAPK2 AP1G1 CXCL12 KRT1 VEZT DHFR NCALD ZNF473 ZNF527 GPR153 NAA10 PHLDA2 CREBL2 KCNQ2 FAT3 MBD4 ADGRB2 KCNA6 PROX2
Column: oncsis201520x8.pdf-102-PLEKHA2
Caption: Click here for additional data file

Genes (75): TIMP2 INHBE ATL3 IGFL2 ZFYVE19 C15orf62 PDC E2F6 SYNJ1 RWDD3 CCDC137 NEXN FBXO27 C8orf74 DGKI ECSIT COG5 SPACA7 SP140 PEX19 PUM3 CRCT1 CLMB CCDC61 TREX2 IYD MACROD1 ZIC2 ACVR2A PDIA2 TNFRSF8 LNPK ITGB2 AVPR1B NPFF NOX1 MYO1A HOXB2 RRM1 NXPE1 LELP1 FAIM2 UBE2C HMGB1 PNPLA5 JAKMIP1 PTCH2 C19orf25 PFN2 IP6K2 OR7A10 ACTL6A RAC1 RPS12 CFAP61 VIT RLN1 TNFRSF14 OR4D1 LRRC73 NPR2 MTMR9 AKAP19 LEAP2 ZNF558 ADAM29 INSYN1 SUN2 ITPKC PURA ECHDC2 PPL POU4F3 REC8 COBL
Column: oncsis201520x8.pdf-103-CLCA4
Caption: Click here for additional data file

Genes (77): OR51E2 HOXD1 ADCY7 WFDC12 OLAH RXRA IQCF1 EID2B TOR1A SERPINB12 ECHDC1 NTHL1 SLC34A1 FUZ MMP11 CDC20B NARS2 MPEG1 CCDC106 RAB3A ATP2B2 FIMP1 PYY CAPRIN2 NGRN PTRH2 ZBTB1 FARSB PLCG2 PRORP TP53INP2 IL6 IL17B PAEP NUP205 TMEM145 INTS11 LGALS9 OAF UAP1L1 CDH15 MPIG6B PPBP PPME1 DCSTAMP KISS1R C3orf80 CRIM1 CPNE9 RHOG ZNF366 VWA7 ERICH1 MZF1 RSL1D1 FJX1 ARSA TNNI1 CKB STXBP5 TSPYL6 TXNDC8 LEMD2 WDSUB1 TARP IFRD2 RHPN1 C6orf15 PRDX1 CASD1 GPM6B RMND5A PHETA2 SUPT7L ACP5 NIPSNAP3A FCGR2A
Column: oncsis201520x8.pdf-104-TULP1
Caption: Click here for additional data file

Genes (72): MBIP TRAPPC1 CHSY3 PEBP1 SLC52A3 RIN1 GRIK2 GOSR2 ZNF646 IGFBPL1 RNF19B ZNF426 GNPNAT1 TOP1MT ITPRIPL1 PTTG1 KRTAP13-1 TMEM67 CLEC4D CLIP2 ORAI2 MORN5 ADGRV1 FRAT2 HEXB KCNS1 KIFBP UCN2 ASF1A OCA2 SPATA16 DNAJC21 CLDND1 AKR1C1 KLK2 LARP4B CMTM2 HSD11B1L SPC24 BPNT1 TRPV3 GPR146 PI16 NCF4 SIX6 RBMS2 SEPSECS KCNK16 WDR7 KDM3B YEATS4 AMOTL2 APOBEC3D CLDN17 ZC3H12A DNAJC12 PLIN3 NAV2 MAPK13 ARSD CD177 TBXA2R ARF3 PPP1R3F BID SYTL5 RGP1 KPLCE QNG1 CRYGA XIAP FAM186B
Column: oncsis201520x8.pdf-105-GRIK1-AS2
Caption: Click here for additional data file

Genes (79): FOXJ1 POLR3F LPP CHGB PEF1 ZNF256 IDE CYLD ANAPC11 WRAP53 GPR156 TTLL6 ARF1 TAF1C BANF1 AHNAK2 CEP152 SCAPER CD200 USP51 BCAS4 GCNT1 PPT1 AFF2 NEDD9 ZNF233 CFHR2 MRAS PKHD1 HBEGF LMO1 RIMOC1 HEATR3 ATP1B1 CCDC197 CYP2U1 PAK5 ANKRD52 BMAL1 KRT15 SPARCL1 GYPB NMNAT3 TMLHE CAB39L RBM24 CRELD2 OAS2 BOD1L2 GTF2I TNFRSF13C PON3 ADAMTS20 PGCKA1 CYP2W1 DRC12 ZHX3 SNRPD1 ATP6V0D2 GARIN4 AKAP8L KLHL4 PTPRT RHBDL1 SMG9 HDHD2 PANX3 COL19A1 GPR174 CYB5D2 DUS3L RFTN1 DRAP1 NOBOX RAB3IL1 JCHAIN TBXT HEATR5A L3MBTL1
Column: oncsis201520x8.pdf-106-THAP10
Caption: Click here for additional data file

Genes (78): POFUT3 DPCD ZC2HC1C NTMT1 PRLH KIAA1755 OR1E1 TAB3 RNF138 DOK7 SEMA7A ATP2B1 UVRAG SLC1A7 PLIN4 ZNF681 PMM1 INPP5B DNAH10 GPR84 MTUS2 RBM38 HIGD1B TSR3 PRSS8 NPM2 SNAP91 DCHS2 SLC46A2 FPR3 RRP36 TARS3 MS4A5 PHKG2 CCNB3 CCR1 BCL10 SLITRK6 TBC1D22A PIGG SLC27A4 BMF CCL7 ZDHHC15 UPK2 CABLES1 LY6H JMJD6 SLCO4C1 KDM4D WDR24 KCNMB2 RNF148 TIPRL ERGIC2 MMP20 COMMD6 SCAMP1 TBL3 NPFFR1 NDUFA10 ORM1 C9orf152 CCS CCR6 CYP4V2 ANGPTL6 FBLN7 LMLN CYP2C18 CD33 PRND ZNF266 UHMK1 CTPS2 KCNE5 RAB40AL OR6A2
Column: oncsis201520x8.pdf-107-RASEF
Caption: Click here for additional data file

Genes (78): FOXO1 CD226 GALK2 RNF207 MSH3 SDC2 CD2 WBP2NL LARS2 TRARG1 HSPA1L ICAM3 PCMTD2 ASB9 TUBB4A HMG20B DTD1 MAGEE1 FXYD5 GALP PTGS1 C16orf86 CLEC4G PLA2G3 BPIFC ADAM15 OGFR CDKN2B TMEM214 SLC5A9 LEO1 PARP9 KCNE3 FYTTD1 CHDH CLDN5 OXER1 DHRS11 ENOPH1 PRPS1 WDR59 RPL19 ZNF485 STK35 FUT9 RGS9BP ATG4B RAC3 TRIM23 CYP4F22 TBC1D31 CTXN3 MRPL43 TEX101 HSF4 PRL HIRIP3 AP2A1 NPLOC4 RGS9 CDH4 NHLH2 ZNF423 ZNF229 SVOP OR51B4 MGAT3 DENND4A IFT122 PPEF1 NOL3 NME3 OTUD1 ZNF324B DCUN1D2 CRBN MIOX VIRMA
Column: oncsis201520x8.pdf-108-GFM2
Caption: Click here for additional data file

Genes (73): ACIN1 ZNF230 MYO3B PAX7 CCL4 H2BC3 TRAF1 DESI1 SLAMF6 VEGFC RNF112 SST SERPINB4 TSPAN9 MUS81 OPN1SW L1TD1 DOK6 IFT56 WDR46 PRG3 SHOX2 DRC9 MBNL2 QTGAL SPINK2 ZCCHC18 SMCP SMC4 VIL1 JMY ALX1 CASP5 CTSS EDF1 CARD9 TBC1D10A VHL TACO1 ZNF862 BOP1 ANGEL1 OR1Q1 ZUP1 ITSN1 CYP4A11 LOXHD1 GARIN3 SLC8A1 MCOLN2 MTF1 SDHAF2 BEST4 KDM7A GNG5 ALDH7A1 KPNA1 DENND1C ZNF124 LRIG3 FDX1 TRABD KCNK6 PIM3 SIX2 CFAP410 LY6K ADRB1 ACTMAP CWC27 CHRM3 TSHZ2 CFLAR
Column: oncsis201520x8.pdf-109-TMEM35
Caption: Click here for additional data file

Genes (74): CCR9 LMO4 TTC31 TWIST1 ZFPL1 SPO11 PSG5 TTC17 LMTK3 GPM6A PNOC KLK4 PSMD7 ZNF19 CCT7 CEACAM3 GEMIN7 TNF PIGZ ITGA6 NEUROD6 TNIP3 SLC45A4 LIMS2 APH1A CCER1 GPRIN1 PUF60 PAGE5 APOBR SCARA5 GTF2H3 TSFM SPACDR OOSP2 KRTCAP3 DPY19L3 MET NFKB2 OCRL TAS2R9 PPP6R1 MMP10 DDX25 ZNF346 NKX3-2 C22orf31 TMEM131L BPIFB6 CABP2 PTH BACE2 NRK SCO1 CTSF FMR1NB CALR3 RPS6KA6 LTB4R2 GSG1L SERPINA9 SLC7A2 ZNF157 FAM167A CRY1 SH3D19 CC2D1A ENDOG ZBP1 POLDIP2 MAPK8IP3 REG1A TRIM65 USP5
Column: oncsis201520x8.pdf-110-ALG10
Caption: Click here for additional data file

Genes (77): B3GNT7 GPR15 ZNF296 C2CD2L CXCR1 RBFA METTL6 RSRC1 CD5 NODAL ELP3 RIPK4 CYP1A1 HELQ WTAP COMT GUF1 CLIC1 MGMT DPM3 NDUFV2 SCT SLC22A4 DCLK3 CHMP4B GPRC6A CLRN3 TAF7 ERO1A SCN1B LAGE3 TFF3 SOX17 SRD5A2 CRYAB RAB27B IFT140 ST6GALNAC3 CRIP2 ACOT9 DENND2B CA9 ALG3 RNASE1 FILIP1 LTA4H MEGF9 TMSB4Y PDIA5 SPAG1 ASTN2 SACK1H SLC22A24 MICU1 OR5V1 PLP1 HSD17B11 TRPM7 CYP46A1 EPB41L3 SRSF11 APOB TNNI2 SPRING1 TSPAN13 ITGAX HTR1B ARC EIF4E3 RAPGEFL1 ANGPTL3 RAB42 TBX19 EPHA1 CDK5RAP2 COL6A6 FBP2
Column: oncsis201520x8.pdf-111-SLC16A4
Caption: Click here for additional data file

Genes (75): CYB561D2 SULT1E1 MCF2L UBQLN3 NHLRC4 SPEG TAPBP BRCA2 HAS1 SLC28A2 GPSM3 RBM22 VAMP7 POMZP3 TMEM40 ABCD4 STYK1 FOXA2 MRPL42 PKD2L1 TLE6 ZNF577 CTH PRPF40B GPHN CNKSR2 STX8 THAP9 UNKL F2RL3 GABRR3 ECRG4 GPR50 TIPARP HSD17B3 ALKBH7 DTYMK CAPN12 MAP9 SH3TC1 CD2AP ALDH1A1 ANK2 RAB7A HSF2 ALDH3A2 CHID1 CCDC136 DYRK1B CPM MTHFR HNF1B GPD1L PMP2 SPMIP2 GPANK1 APOE NIBAN3 HPS6 GRIK5 STK17B SSX1 RGS20 BCAP31 LOX DMRT3 BORA PHTF1 LPIN3 CA5B ALPP CD163L1 IL1B PKD1L2 BCCIP
Column: oncsis201520x8.pdf-112-SPDEF
Caption: Click here for additional data file

Genes (78): NOL7 CCDC60 SERGEF DENND1A GCHFR ENTPD3 BTBD8 ZNF418 FPGS HRAS GAL3ST4 PTTG1IP JAG2 OSBPL11 RSPH14 HMX1 BMP5 ARMC1 RBM48 PNKD MLANA ABCC12 SH3GL3 EIF4EBP2 GART RGL3 PRAP1 PPP1R3D STK38L RUNDC1 MYOM1 MMP27 TEX13B TMEM222 TFB2M NCSTN MYO1H FANCF SEC61B CRISPLD1 MUCL3 MKRN3 TRIP11 STAC3 DPP7 RFLNB VMA21 RAG2 HDAC9 GPRIN2 SH3GL2 CYP3A43 CHST3 ADAMTS4 MYH6 PYCR3 PROKR2 SLC6A4 PIWIL4 DDIT3 GZMA CLEC12A RTKN2 TCL1A ZNF253 CD72 PRDM13 PSMD2 LIPJ TCF24 SCLY PLRG1 IARS2 B3GAT3 FAM217A SCAI TOR1B IVL
Column: oncsis201520x8.pdf-113-UBTD1
Caption: Click here for additional data file

Genes (78): CCL25 LAPTM5 UQCRC2 TFAP2D ERCC2 POLR1B CALHM4 UBR3 HOATZ AOC2 ZNF320 MAP3K7 RNF212 MPO ZNF10 IFI44L CD101 KIR2DS4 RXRB CCL11 SLC38A2 AGR2 CLMN SHLD1 ADAM7 RTN1 ATP5F1B PRG2 NPRL3 IFI44 FBXL3 MTARC1 MYO18B MTG1 DGKG FBXL16 ZNF385C TMED1 FNIP2 ZNF300 HIP1R RASSF9 CCNB1IP1 CHST8 OPN4 ACAP3 CBS REEP1 MAGEB6 TEKTL1 SCFD1 INTS1 ALLC IQCE CPXM1 GSPT1 BCO1 DCAF4L2 DIS3L TNFSF15 GGH NANOS3 MUC13 PRR32 DLK2 SLC6A19 EDDM3B HDAC3 TNK2 PHF14 TEAD3 IPO4 ATP23 CFAP43 CCDC149 ZC3H8 GRPEL2 ONECUT1
Column: oncsis201520x8.pdf-114-LAPTM4A
Caption: Click here for additional data file

Genes (78): XDH KRT27 WT1 CEP290 SMR3B MLKL GPR27 ISCA1 BEST3 AHSP TAF8 RHOXF1 CLCN1 CNNM3 CALD1 SH3GL1 SHE PHAX NGDN MYL6 SPTBN4 OTOS SLC9C2 TSEN34 FGR AHR PRF1 OLR1 TM9SF4 LRTM1 RIPK3 KY PIK3C2A ICAM4 CYB561 TPTE PLG DCTN2 MESP2 IRF4 ZNF425 PLD3 C8orf82 AMD1 GRAPL PSENEN C5AR1 GPR85 GNRH2 RABEP2 PRDM9 RLF ETV7 APOA4 OR5K1 RHEB ADIPOQ EPCAM NKX2-5 PHF5A CFAP95 WRNIP1 CLEC4F ZNF721 PPM1H TPM3 AASDHPPT IMPG1 ANKRD33B SMR3A KIRREL3 ARL8B SHANK1 FBXO2 LNX2 WDR25 PCGF3 PPP2R5A
Column: oncsis201520x8.pdf-115-GP1BA
Caption: Click here for additional data file

Genes (77): GP6 POLR2I PIGL MAP3K9 TCIM WRN LONRF1 GTF3C2 HELB ELMO2 SLC25A29 PJA1 CSF1R TOX2 CCDC42 ALPK2 CFAP298 CERS4 GBP5 ERAP2 ZNF84 PDZD9 CCL16 LAMTOR1 ZNF619 RPS27A RNF128 TTC23 MADCAM1 KIAA0319 ANXA2R ZNF600 GK2 ABCB10 S100Z ADAMTS1 TMEM266 SPATA2L SLC4A8 QTRT2 PROM2 EPYC FCF1 CTSH BAZ2A SELENOK ACMSD CLSTN3 NSUN2 PASD1 CHRNA1 PSORS1C1 ZNF784 ARRB2 CEP162 KLF12 MLC1 CDC16 BHLHE23 ASIP JUP STAMBPL1 ZDHHC19 TXNDC2 EDARADD YWHAB MMP13 MRPL10 PDXDC1 OBI1 PWP1 DGKZ USP12 PTPN3 ZXDB FATE1 LSM12
Column: oncsis201520x8.pdf-116-BTBD11
Caption: Click here for additional data file

Genes (73): RRP9 LYPD1 PDGFRL RHOT2 JAML AP5M1 S100A5 UBR4 STIM1 HRG SLC12A5 EOLA2 TNFRSF17 PPFIA2 HPRT1 CYP2C9 NBR1 AFMID CCL5 APBA2 FCHO1 TXNDC15 UBE3D CDCA5 MGST2 DMRT1 TCEAL4 UCN3 RELL1 TOMM34 CRYM ANKRD40CL SP100 GPRIN3 CFAP126 GP2 RASSF6 PIK3C2G SACK1B BRDT RNF126 SPINK7 CCDC15 CDC40 SELENOT CD1C GDF2 BEX1 DEFB121 FAM135A MAP2 GAL CENPT SPI1 RAMP2 SHPK ADH1B NRGN NECTIN1 MALL CHGA PPP1R12C ZSCAN1 IFNGR1 GPIHBP1 GLIPR1L1 ZFAND5 SLC30A3 TMEM176A NPBWR1 FGF11 JADE3 ARRDC2
Column: oncsis201520x8.pdf-117-ZNF300P1
Caption: Click here for additional data file

Genes (74): LRRK1 A2ML1 PJA2 SULT2B1 RRAD CCDC146 RAB1B RAB37 UXS1 IDNK TAF7L FNDC5 GCG CAV3 ALAS2 TMPRSS11B COCH SLC35D2 SLC75A1 ERFE FAM32A SPPL2C CD320 SNRPA1 IRAK1 UGP2 CXCL16 NECAP1 PDE8A RPS19BP1 GRTP1 GLRA3 LRG1 HIBCH UBC RPF1 MEIOC CLEC1B ACTR1A VPS35 DLX2 GADL1 LYL1 ANAPC10 BCL6 R3HDML SNRPE SLC50A1 SLC39A6 MRPL19 VPS4A ZNF25 REN MPND IP6K3 GAS2L1 HEMK1 PSEN2 HTRA3 TYK2 FAM221B RNF216 DLK1 CASTOR1 NUDCD1 ZNF738 ZCCHC3 EHD3 KRT4 SGTB ATP5MC2 MAG PPEF2 DPPA2
Column: oncsis201520x8.pdf-118-CDKN2AIP
Caption: Click here for additional data file

Genes (78): CSHL1 CACNG7 FMNL1 USP8 NRIP3 B4GALT4 BBS7 MARK2 ENTREP2 ARIH2 KIF9 GJA4 TECR ZNF599 KCNJ3 WFDC2 ATXN7L2 ZNF569 SHANK3 RABEPK CYP2S1 FYCO1 FARS2 PGAM2 SARNP GJD3 NFKBIB TFDP3 TMC6 GEMIN8 RAPGEF1 ASF1B ZP1 TNRC6A GH2 WNT2B TINAGL1 TNP1 KIF26A DDX53 BCL2L10 TTLL2 INHBC TGFBI LGALS8 SLC35F4 PTPN12 CCDC141 ZNF383 TMED2 CLCN4 AIFM2 SCARF1 ULBP3 IL12A RPE65 DNAJC27 DDX47 TXNL1 WDR83OS PSMD4 STPG4 CCNG2 CNTNAP4 SLC6A7 MTX1 EVPL UBN2 DQX1 TMA7 DNAAF5 ANKAR SAC3D1 TCEA2 LDHC OR10A4 TCAP IMPG2
Column: oncsis201520x8.pdf-119-GSTM3
Caption: Click here for additional data file

Genes (71): PAQR6 FKBP8 SH2D3C GARNL3 TIMM9 IDH1 PAPPA2 BTF3 IGBP1 SHISA4 SH2D4B OR2J2 DOLK GBP3 CIMIP1 TGM4 KRT14 LRRC52 WIPI1 STAU1 PEX6 TRIL ERG THEM5 MBLAC1 VPS37C GOT1 NLE1 ATG3 VGLL2 CD27 F7 KLHL1 EXD3 NOXRED1 ADAMTS18 PPP3CC AHDC1 RTP3 KCNJ14 INPP1 CMKLR1 CRYBB1 DENR PXDC1 NFE2L1 NEU4 LAX1 CRYGS TNFRSF18 CEP44 TONSL DNTTIP1 KL PCYOX1 VIPR2 KRTAP10-11 EXOSC10 PLXDC2 CCDC167 PPP2R3B TRIM5 C14orf93 MAML1 LCK ICMT SEL1L2 KRTAP4-3 ASIC5 BMP8A AQP5
Column: oncsis201520x8.pdf-120-LGALS8-AS1
Caption: Click here for additional data file

Genes (74): GRIK4 GGTLC2 XCL1 ANKRD34C LMBR1L PPM1G B3GAT1 ACTR10 FSTL4 MIGA2 RND2 TRUB2 CMYA5 DENND1B C16orf82 MSH4 SAT2 BTBD10 THAP11 MBTPS2 TIMCC PP2D1 KYNU KCNB2 SSH3 SLITRK3 TAF1L APOL2 ZNF408 HAUS3 MYO1F KIAA0232 LRIF1 HSPBP1 MAP3K3 POU3F4 SREK1 KLHL9 DPAGT1 CES3 ZDHHC11 RIOK2 SPATA22 GRK4 CD70 PIP4K2C ASTE1 ZNF232 AURKA STX19 MYOZ2 DERL2 IGSF21 ZNF700 NDUFAF3 MAK TRAF2 FUT3 AGPAT2 AP4E1 WBP11 MUC7 KRT72 SYN2 TFAP2B TRMT9B ZBTB4 EPHA5 FSHB APOL4 NDFIP1 SLC35E4 TMEM121B SLC25A14
Column: oncsis201520x8.pdf-121-RPRD1B
Caption: Click here for additional data file

Genes (76): PRIM1 TDRD10 ATF6B CD300LB STEAP3 NUMBL RALGAPB ICA1L RWDD2B MRPL58 ACADM ODAD2 PKP2 EIF2S2 TIMD4 BRD7 TEX55 SND1 SLC9A2 RPH3AL RASGRP3 PLEKHG5 MMP24 DICER1 PROCA1 ZNF813 SLC35D1 COL4A6 TMEM185A KCTD5 SLC30A6 DKK2 OR52D1 SREBF1 CAPZB FBXO44 H1-8 TTC32 KRT40 IL17F ENTPD4 CAMKV C11orf21 SOX15 TGS1 OLIG3 STUB1 DPM2 ZFPM2 RHAG ATP6V0B CXCL3 MAGEA3 CD207 GNPDA2 CARNMT1 ZNF470 ATOH7 RABGGTB ADAM11 PAQR5 TNFRSF1B ANGPTL8 SESTD1 SPINT3 STARD3 NPTXR CIB3 RRH MBOAT1 EEIG1 GPR83 TRAF7 CHRNE PDXK PPP1R2C
Column: oncsis201520x8.pdf-122-NMUR1
Caption: Click here for additional data file

Genes (76): IRAK2 FGF6 HDAC10 SLC38A4 B3GALT6 NAXE BATF2 SCN2B ZP2 GTF3C5 DEUP1 SLC39A2 HOXD4 MFN1 PHYHIP GPR88 CTLA4 BIK FAM110C SCUBE1 TRIM11 GCN1 CSF2RA SELENBP1 SLAMF7 CNTNAP2 WDR27 JADE1 SLITRK1 YTHDF2 TMEM190 POM121L12 ACKR1 SH2D5 PCSK1N KCNJ6 SLC9A5 ZNF750 MICOS10 MMP28 GABRA6 CALCB MTA3 TDRD7 SCYL3 CST5 ZNF529 EIF4G1 PGK2 CENPK IRS4 SCGB2B2 EZH2 NLRP12 PRRG2 RSPH1 HOXA6 WSCD2 RETREG3 UFD1 GYPC GMPR2 TIMP1 ARMC6 SERAC1 SNRPF ANKRD39 TLR3 RIC8B ZNF81 DYNC2I1 RNF113A GLE1 G6PC1 SIPA1L2 ROR2
Column: oncsis201520x8.pdf-123-FAM110B
Caption: Click here for additional data file

Genes (73): IGF1R CD8B CCDC191 PCLAF GIPC1 HK3 FHIT ERICH3 BRCC3 FAM131B C4orf17 FBXO8 ISG20 ABCB1 DEFA5 PRPH CDIN1 KCNK17 EBPL USP26 TGDS OVOL1 ALPI TCTN1 EMC9 DYDC1 SFRP5 SLC25A21 C14orf39 DAPP1 HSP90AB1 CFHR5 ARLN DPH5 GJA10 IPO13 CPNE7 FOXQ1 PPIL2 GPR17 CSF2 WDR97 MYOT ADAM33 RASD1 SDS RPS7 ST13 GTF2H4 DNAJB11 IL5 IL2 TMEM150B GZMK ZNF440 GNG11 TBX21 GRK7 PAGE1 PRELID3B GYPA SENP2 ELF2 LAT2 KRT3 GPC4 MTMR10 FSAF1 ITGAL MRPL55 CFAP276 TMEM44 GPATCH1
Column: oncsis201520x8.pdf-124-ARR3
Caption: Click here for additional data file

Genes (78): USP40 NPHS1 GTPBP6 ZSWIM6 SPRY1 ACTRT2 ZNF404 TUBA1C DMP1 SORCS3 SIDT2 MAT2B PSMD8 CA5A GFI1B PTK6 LHFPL3 ZNF770 CT83 MYO1G RFNG YARS1 DPY19L4 UPF3A ZNF629 NDN ART3 EFCAB6 SNF8 GABRB3 PAAF1 WDCP MCRS1 LGI2 GALNT13 GRN CYP27C1 IBA57 CBLN3 CCDC51 COG2 CEP63 KCNN1 PPP2R5B BMP15 PLCB4 VSIG10L CNTLN LPXN CFAP92 TRMT1L OBP2A ZNF880 FILIP1L POLE2 TSPO2 KRTAP19-1 C5orf22 DDX41 AQP4 SLC35H1 PTPRZ1 LCAT LRPAP1 PATE1 TEX9 PARP15 CHP1 FUT7 SOCS6 EPHB4 SLC26A3 PRMT7 IL2RA TMEM69 DMAC2 PHF1 PLAC1
Column: oncsis201520x8.pdf-125-NXF3
Caption: Click here for additional data file

Genes (75): VPS37B PDE12 CPLX2 CASKIN1 SIT1 ARHGAP27 YTHDF1 HLA-DPA1 SYCE1 RIPPLY2 ZNF341 EML2 IL2RB FAM153A PGGT1B VSIG1 POLE ZNF616 MARCKS IGHMBP2 SERPINI2 SLC5A5 HAPLN2 KCND1 DOK2 PTGDR2 RYBP RABAC1 CCL13 CDKL2 ISL2 ZNF48 GCGR SOS2 KRT82 LOXL1 GLDC MRGPRF MAPRE1 TSPAN3 KCNJ9 KRTAP4-5 TMEM80 MAPK4 MAGEL2 RPL9 ELOVL7 E2F7 MFGE8 SPG7 NTF3 PMEPA1 LATS2 XIRP2 RNF220 BAIAP2 ZNF610 KCNV2 PASK TMEM176B SLCO2A1 RAB21 ZNF273 MAP2K2 ORMDL1 USP16 PRMT6 CSRP1 RPA4 TSSK6 KBTBD7 LTF ZDHHC1 APC OTX1
Column: oncsis201520x8.pdf-126-NCOA6
Caption: Click here for additional data file

Genes (76): IL36A CLCC1 IL1A SMYD1 STK16 WNT3 ZNF530 TG EPS8L3 WHR1 IL3RA HPR DHRS3 COMMD5 XPNPEP2 CYP1A2 MYCBPAP AP3B1 TTC27 TREML2 FPR1 INSL3 SORL1 RANBP6 MAEL CLTCL1 ZNF467 CNPPD1 TMEM120B CSE1L PSG7 STK10 PPP1R12B EYS SLC6A3 UBXN2B GABRA5 MGP ZNF597 USP35 ELAC2 LTBP3 NYX SGSM1 SOSTDC1 IL17C USP24 SP7 RAB11FIP1 U2AF1L4 C10orf71 PGD CMKLR2 USE1 ELOA KRT33B TC2N NPW ZBTB43 DEFB124 RHOC IL16 STIM2 EPB42 SLC1A1 SLC6A5 MAPDA CDH20 GABRB1 TMEM38B MIER2 MARCHF11 IFNA10 UTP23 DNAJC28 ADAP2
Column: oncsis201520x8.pdf-127-CFTR
Caption: Click here for additional data file

Genes (77): ADISSP EIF2AK1 IGF1 MIPOL1 PLEKHO2 SOX9 NDUFS1 GPHB5 RPL8 INPP5D FECH GSTO2 PODNL1 MOGS TMEM178A LTA PALM SCN7A ZNF765 CLDN14 PLD4 ANKRD53 UNC79 FLCN ADAM28 ALX3 VAV3 BCDIN3D ALDH16A1 KIF1B OTUD5 TACR3 HDAC11 FAM124B TNNT1 SMURF1 FAM3B FCN1 CHUK ACOT4 MRPL23 FANCG IFITM3 KRABD5 DARS2 PRSS54 FRMD3 OGFRL1 RBP4 SCGB3A2 CXADR MAT2A ADCY2 MSR1 C6orf141 GTF2A2 KPNA6 PSORS1C2 MED14 GNPAT HSF1 TNFSF9 ZNRD2 HMHB1 ATG9B TMCC2 CELSR3 ANO6 MAP3K20 NPY5R ZNF7 HTR7 SFTPB DNAJC11 WNT10A MRPL24 PRPH2
Column: oncsis201520x8.pdf-128-KCNC1
Caption: Click here for additional data file

Paper: PMC4521181 (part 3 of 5)
